Paper: PMC11092913
Source: Rummagene, which extracts columns of genes from supplementary tables. Genes are given as human symbols even where the study used another organism, and not in the table's order.

Column: CG-25-120.nxml-Table_2-Gene_Symbol
Genes (10): ABCB1 CCT2 GUSB HDAC6 HSP90AA1 NR1I2 PTGS2 STAT3 TNF TP53

Column: CG-25-120.nxml-Table_3-Protein_Target
Genes (5): HSP90AA1 PTGS2 STAT3 TNF TP53
